Paper: PMC13503240
Gene lists read by software from the paper's tables and supplementary files (Rummagene). Names were converted to human gene symbols, whatever the organism studied; row order is not kept.

Column: DataSheet1.csv--gene_symbol
Genes (996): SLC71A2 DENND2C RAD21 MAN1A1 BAG1 HP1BP3 EMP3 AMD1 LY96 ID3 PTGS2 SMARCC1 PDLIM1 MRPL4 CORO1C PHF23 CHMP4B MAX SEC61G ERBIN RND3 EXT1 IPMK MPZL2 ARPC5L STXBP6 LUZP1 RNF217 HIVEP2 SMG1 EFNB1 WTAP STX3 MAP4K4 CACUL1 SDF2L1 CTSK AP3S1 MTPN SYNGR2 ENAH CAMTA1 RB1 ADD3 TGFBR2 MMP2 PPP2R2A RAMAC TSPO PCBP1 SAT1 RECK FOXN3 LNPEP SMDT1 RAP2B NPTN WDR43 CHSY1 ATP6V1B2 ZNG1B OTUD1 NIFK MAP4K5 WWTR1 TGFBR3 ZNF593 LYZ PAK2 TMED3 S100A11 NPC2 PCOLCE2 TJP2 TAF11 NFE2L2 KDELR2 SIDT2 SPTSSA LUM MACF1 TFAP2A CMIP UBE2R2 KRT10 RHOV KDM6B BRWD1 BID XG DST RPS15 SHC1 ANKRD11 ARID1A UBE2D3 GLRX5 BZW1 NFATC3 LIMCH1 CTNND1 KCMF1 CA12 FSTL1 UBALD2 SPSB1 AQP1 TAF13 YWHAE YBX3 DR1 SIRT1 GNA15 PPP6C GNA13 CAMSAP2 DAPP1 DSG1 ERN1 RPL36 TP63 NCKAP1 PPFIBP1 ARF6 SMURF2 STX11 LOX ADRB2 TEN1 ATG101 STRN3 CPNE8 ACBD3 TOMM5 BICD2 TFAM SELENOS IL1RN USP53 CTHRC1 TIMM13 PUM2 RPL8 RPS18 SNRPB KLK11 NSG1 S100A16 NXT1 PEAK1 PRRX2 DKC1 PHLDA3 CXCL16 CCND1 FOSL1 RPS19 GSTM3 RIOK3 CHMP5 LGALS2 ARHGEF12 LARP4 VCAN IL33 COPS2 SCML1 ATP6V1A PPP4R2 USP47 RIN2 CCL21 PERP TMEM165 CCNI RAB1A MTUS1 H1-10 SERBP1 GOLT1B ABL2 TENT4B SLC2A1 AFTPH PLEKHB2 MARCKS NCOA7 KRT17 LRRC59 NEDD9 GPATCH4 RUNX1 FAM89B CNOT12 PPP2CA EIF3E STAU1 ARL8B EIF3J TIMP1 PPL UBR4 PLA2G2A SH3BP2 TNFAIP3 MCTP1 KDSR RALA INSIG2 PDCD10 PIP5K1A URI1 RLF MED13L B4GALT5 TIAM1 CHPT1 PPP2CB TMEM176B RFK RBBP4 ACTR3 GPRC5A STRAP H2AZ1 SNX3 PHLDA2 EPHA2 ANKRD17 HDAC2 EI24 ARL6IP1 SIAH1 HNRNPD UPP1 TNFAIP8 SYPL1 CD55 CDC42 PTPN1 ITGAV DPYSL2 RTN3 KLF5 SMIM14 TCEA1 TSPAN8 SRRM1 VPS26A ABI1 CALU RTN4 SPRY1 METAP2 STK24 CXCL1 TMEM41B AHCYL1 CBR3 CDH13 ZNF217 C19orf33 AKAP12 DNAJB6 CDC27 ERF HDGF CEBPB ATP6V1G1 KMT2C DUSP5 MEAF6 SPTY2D1 ADAM17 FRMD8 RAD23B TFAP2C CLTB CDC50A NOP16 GALNT1 MBD2 YWHAZ SLC30A7 DEF8 SERF2 INPP1 AREG ZNF770 MORF4L1 PMAIP1 PLIN2 TBPL1 GLS KRT16 RAC1 FAM174A FNDC3B CLIP1 GJB3 CST3 PHLDB2 NUP153 RALBP1 SLC38A2 PRRG4 EPPK1 NFKBIZ PPP1R14C UBE2H COPZ2 ADIPOR1 SLC4A7 U2AF1 WEE1 MED30 SYNCRIP LAMTOR4 ARL8A OLFM2 CXADR RBM39 CDK12 C1orf122 EIF4EBP2 GPX4 SFT2D1 DEFB1 GMFB FYTTD1 SKIL UFM1 ZFP36L1 SERP1 TMEM59 SEMA3C AMOTL2 TM2D1 SMNDC1 ANK2 CPEB2 TIMM8A DAAM1 FTL PAM PPP2R5A EIF4EBP1 MGST1 ATP6V0B FOXO1 DRAP1 MED21 ETS1 EFHD2 CTTNBP2NL SET FAM241A TIPARP VDAC1 TMX1 ISG20 SOWAHC TMEM50A YPEL3 EVA1B TPRA1 PIM1 LMAN1 GPR183 PPP1CC PRKCI IL6ST RAB21 ZBTB21 KDM5B KAZN IMPA2 TSPAN4 WIPF2 ZNG1E WIF1 CXCL14 ATF6 SDC4 ARL13B GPBP1 GPNMB NFIB GADD45A KRT5 NAA50 SRSF9 ABCF1 BNIP2 KRTDAP SINHCAF SUDS3 JCHAIN LRRC8A ATP6V1D NFIA CHIC2 BICC1 MMP23B SPPL3 UBE2W EFNB2 CA2 THBS2 NOTCH2 CFD REXO2 PPP3R1 KTN1 LIFR FBLIM1 CAPZA1 VKORC1 TOR1AIP2 TMED2 RAB18 ANKRD10 PLEKHF2 LONRF1 ZNF706 DSG3 LPAR1 EAF1 TOMM40 METRNL SAMD4A TXN MORC3 FGFBP1 KIF1B SBSN NECTIN2 CREB1 OTUD4 B3GNT5 SOX15 ABCA1 BRI3 AP1S2 SGMS1 SFRP2 PLEK2 ERRFI1 LDAF1 DAB2 PAWR RAP1B YAP1 CPEB4 CYBRD1 ARGLU1 GLTP IL18 RMND5A ACTG1 SRPK2 JUP HBEGF CAV2 KPNA4 HRAS GSPT1 TBC1D15 LATS2 TFPI TSC22D2 LRRC32 BLCAP PDLIM4 REEP3 VAPA SPINT2 HECTD1 SELE UBE2S SPEN MORF4L2 ACKR1 MRPL14 SH3D19 CTTN STAG2 SMIM15 PTPRE GSTP1 OSER1 NAA15 OXR1 CD47 TSPAN13 RORA FXYD3 ARID5B BAG5 PYURF TASOR2 S100A13 VEGFA SLC16A1 KLC3 DUSP14 UBALD1 NFAT5 FAM120A G3BP1 MRPS6 SEC14L1 UBE2K ATP6V1F CAPRIN1 HNRNPC CNKSR3 TIMP2 RGS12 SNAPC1 CRABP2 NUP50 CDC34 TRIB1 PNPLA8 DSC3 PFDN2 FOXP1 SERTAD2 CD81 QKI SH3GL1 PRP4K ATP6V0E1 CLINT1 DDX21 UBE2Z CISD1 TMEM40 PTP4A1 G0S2 RPS5 GCH1 ATP6V1C1 RRAGC AZIN1 TUSC1 TXNL4A GTPBP4 UBE2N RAB14 TRIM29 UBE2G1 SLK RRAS2 PTPN12 CNOT4 SREK1IP1 CREBRF RRAS EBNA1BP2 CRY1 RCOR1 SDCBP C1orf21 GRHL1 YY1 UBE2D1 YWHAG PLEKHA3 HNRNPAB HLA-DRB5 FNIP2 UBL3 SLC39A6 RNF144B FEM1C EPHB6 NUFIP2 IRS2 LYAR SCO2 UBXN7 EMP2 P4HA1 MRPS12 EMC8 PDGFRA IL1R2 LY6D PLIN3 MBNL2 RPS14 FST IL1R1 CELF2 TMOD3 CD59 MKLN1 CANX SDC1 SAMD8 LYPD3 CDC37L1 RAB6A NME1-NME2 CYB5A DDX3X SRM HAPSTR1 LGALSL ACKR3 NPEPPS CLDN5 CCNY AHNAK2 LRRFIP2 TNKS2 PLEKHA1 HSBP1 SELENOT DCUN1D5 TNFAIP2 PMP22 SUZ12 YTHDF3 MRPL51 RSL24D1 CTBP2 MBP EIF4E ARL4D KRT14 LITAF MBNL1 ARRDC3 ZFC3H1 PI16 RRBP1 TUSC2 IPO7 CAST STC1 KDM7A SRSF11 INSIG1 SERPINB9 RNF145 BACH1 CD9 SEC61B BASP1 PTMA EIF1AX YTHDC1 MAGT1 DPT RC3H1 MRPL36 CD109 CYRIA APOE ELL2 MXI1 HECA LAMTOR3 SLC39A14 SERPINF1 CCDC50 CAB39 BPNT2 NRARP S100A2 ITGA6 CEBPG EGLN3 TACSTD2 PRXL2A UBA6 TAB2 CTSZ HMGCS1 NFKB1 CCN5 EXOSC4 ARHGAP5 LDLR IGLL5 RAPH1 LAPTM4A CRK SAR1A PPP3CA PPP2R5E ETF1 UGCG FTH1 CLDN1 RCAN1 ARPP19 AKR1C1 CYLD BGN PSMD11 LY6E PBX1 COL14A1 ARL4A GOLPH3 SERPINE2 UBE2M FBXW7 SNTB2 DSP PRDX1 SCAMP1 ZFAND5 PPP1R14B PMEPA1 GID8 ELK3 PXDC1 ABI3BP ZFAND6 ZBTB44 LAMTOR5 THBS1 NOLC1 JARID2 C12orf75 TAOK1 TEAD1 POLR1G RPLP1 CD44 EIF6 ARF4 SOCS2 HMGA1 YTHDF2 CLU TAF4B RYBP ANXA2 HLA-DQA2 CTR9 RAB5A NUPR1 ADSS2 AQP3 RTF1 FKBP1A CXCL2 EMP1 POMP RNF11 POP7 MGP FEM1B MAL2 PAFAH1B2 NAMPT MAST4 CD164 PPIC PRELID1 SPAG9 MYC TNFRSF12A SSU72 H4C3 RAB7A GBE1 MAPK6 CSNK1A1 TNFAIP6 SMAD2 SAV1 CXXC5 LGALS7B DCN CXCL8 KRAS ZFP91 PA2G4 CREB5 SNU13 ZC3H11A DNAJC21 USP12 CLEC3B SURF2 TPPP3 SHOC2 HACD3 PELI1 SGK1 TOLLIP ATP2B1 SOD2 ETNK1 EIF5B MED31 KLF3 PTBP3 MSX1 PSME4 EIF3B LEPR MTDH RBBP6 RBM25 TSHZ2 LSM14A EVI5 CDV3 SMAD5 DYNLL1 TDG CERS6 ERO1A COXFA4L3 CCDC186 ISOC1 RNF168 GSTT1 HNRNPH1 MED13 CCL27 CCDC80 AVPI1 TM9SF3 COBLL1 POLR2F MAP3K13 UBE2B INTS6 TNFRSF1A SAP30 PRELID3B ATP13A3 POLR2L PPP1CB AP2S1 S100A14 JAK1 PPTC7 HYCC1 SERPINB2 KRT1 CLDN11 PDPN CYP1B1 LIMA1 TFF3 PANX1 PTPN13 PROS1 OSBPL8 PDS5A PLAC9 KMT2A NAB1 MKNK2 TMEM45A ANGPTL5 REL ZNF90 SLPI ZC3H15 RPS8 LGALS7 CHMP1B TES WASL HIPK3 TNPO1 BTF3L4 WAPL ZBTB43 SASH1 RB1CC1 PKP1 ARL5B HLA-DQB1 HIF1A CCDC6 BCL2A1 EIF4G2 WDR26 LAD1 HCCS SUMO1 FHL2 PSMG1 RAB5B TXNRD1 BBC3 TRAM1 ETS2 NOP10 UGDH MFAP5 LAMP2 RBMS1 KCTD9 HIGD1A IGFBP6 GNAI1 PLS3 CAPZA2 NBL1 AK4 IRX2 WAC BMPR2 CMTM6 EDN1 FBN1 ITPRID2 SFN MEDAG SLAIN2 NUCLEOLIN CLN8 NBEAL1 IVNS1ABP AFDN DUSP7 PTP4A2 EIF3A SERPINB5 RNF103 CAV1 PTTG1 VMP1 WDR47 POLE3 CSF3 YES1 SGMS2 LYST CRIP1 AGO2 TMEM134 AK3 TBL1XR1 GJA1 DMKN HYCC2 IRF6 BCL10 SDE2 FNIP1 BMP2 TOP1 PABPN1 SPIN1 HEBP2 ABLIM1 PDLIM5 PTS FRMD6 GAN ADH1B NDRG1 KLF6 IFI27 GNG12 RETREG1 SOX4 CKS1B FBLN2 PRCP HAS2 PRDM1 RHEB CXCL3 CTNNBIP1 SRRM2 MPST MAFG RAB10 NDFIP2 MAP2K3 FAM107B ZNF385D TM4SF1 GIPC1 TMEM123 PRPF40A BAZ1A YBEY HSPH1 TMEM154 NNMT

Column: DataSheet2.csv--gene_symbol
Genes (196): PDLIM4 CXCL2 KLF6 WWTR1 LAPTM4A BICC1 LAMP2 CST3 CD9 SMIM14 TSPAN4 TIMP2 ANXA2 LRRC32 PIM1 MEDAG SOX4 APOE GSTM3 YWHAG TSC22D2 TMED3 ARID5B IL6ST ABL2 SRM HYCC1 DAB2 SNX3 AK3 SAR1A ADD3 VMP1 LMAN1 CLEC3B TNFAIP2 CALU DPT COL14A1 GJA1 PMP22 RND3 MMP2 NBL1 AQP1 S100A13 IGFBP6 ATP6V0E1 PPL CD47 PPIC NPC2 FTL PROS1 MORF4L1 PLA2G2A PAM SPSB1 CXCL3 GPRC5A BGN FBN1 CTHRC1 FRMD6 VCAN GPX4 CAV1 PXDC1 FBLN2 ANK2 LPAR1 CD109 ADH1B CTSK TRAM1 TSPO MRPS6 BRI3 RUNX1 RRBP1 PRRX2 TFPI UBL3 WTAP NNMT PI16 CD81 PLIN2 RIN2 TGFBR3 PTGS2 SERF2 SERPINF1 MAN1A1 CRIP1 CLU CYBRD1 MFAP5 PDGFRA TPPP3 LUM PBX1 DYNLL1 SEMA3C KIF1B WIF1 LY6E PLAC9 TSPAN8 FNDC3B CEBPB CRABP2 DCN THBS1 REXO2 DPYSL2 SLPI SERTAD2 MARCKS CELF2 POLR2L NUPR1 MGST1 CCN5 TMED2 SOD2 CXCL1 TIMP1 KDELR2 GPNMB UGDH CXXC5 RBMS1 HAS2 SH3D19 CD55 CXCL14 TNFAIP6 TMEM176B SASH1 CD164 NFIB MMP23B CHPT1 UGCG CCDC80 CFD CYB5A ITGAV EMP3 BASP1 AP3S1 SERPINE2 NOTCH2 SEC61G AKR1C1 COPZ2 TMEM59 ANGPTL5 MGP CYP1B1 GSTT1 SLC39A14 CD59 CLDN11 VKORC1 CBR3 C12orf75 ABI3BP FSTL1 STK24 PPP3CA REEP3 OLFM2 YAP1 PCOLCE2 CTTN FST PPP1R14B NFIA ANKRD10 SFRP2 CAST LEPR LOX ACKR3 ID3 ARF4 PMEPA1 THBS2 CCNI TMEM45A UBE2D1 C1orf122 HSPH1 CHIC2

Column: DataSheet3.csv--gene_symbol
Genes (111): OTUD1 G0S2 CMTM6 GLS KDM6B ISG20 RORA BACH1 CYRIA GPR183 RALA IVNS1ABP LGALS2 TIMP1 H2AZ1 PCBP1 NFKB1 PTGS2 CA2 BCL2A1 GNA15 FAM107B HLA-DRB5 RB1 SGK1 DUSP5 PPP1CB ATP6V1B2 SDF2L1 EMP3 TES HSPH1 USP53 VEGFA IL1R2 RNF145 PTPN1 MAP4K4 DAPP1 MAP3K13 COXFA4L3 AVPI1 IL1RN NAMPT HLA-DQB1 ARL8B GNA13 SFT2D1 PRDX1 SAT1 FOXN3 CRIP1 ATP6V0B RNF144B LYZ ACTR3 SYNGR2 NPC2 SNU13 REL CXCL16 JARID2 TNFAIP8 CHMP1B CXCL8 METRNL CDC42 POMP PTPRE CXCL3 FTH1 SERPINB9 STX11 EFHD2 CXCL2 CD44 ZNF90 INSIG1 FTL TMEM123 PTTG1 CTTNBP2NL CTSZ BID IL1R1 MTPN MARCKS CAPZA1 PLEKHB2 AP2S1 HLA-DQA2 ARL5B PTP4A2 CST3 PRDM1 AGO2 FNIP2 CREB5 GPBP1 ARF6 ATP2B1 USP12 NFE2L2 MRPS6 CLN8 DNAJB6 LY96 AP1S2 ATP13A3 BASP1 LITAF
